Paper: PMC7233277
Source: Rummagene, which extracts columns of genes from supplementary tables. Genes are given as human symbols even where the study used another organism, and not in the table's order.

Column: peerj-08-9161-s005.xlsx-Table_S3-Table_S3_Key_genes_shared_by_four_stages_the_intersection_of_key_genes_of_Stage_I_II_III_IV
Caption: stage-related gene interaction networks. There are 81 key genes shared by all stages (see **Table S3**)  Key genes and enriched pathways related to the four TNM stages of breast cancer.Table S3: Key genes shared by four stages.Table S4: Stage-specific key genes.Table S5: Enriched pathways shared by four stages.Table S6: Stage-specific enriched pathways  Click here for additional data file
Genes (81): ANAPC4 ANAPC5 CCNB1 CETN2 COX6B1 DDX39B DHX38 ERCC3 ERCC5 FEN1 GNAI3 GRB2 GTF2H4 H2AC17 H4C9 HNRNPU NDUFA7 NDUFA8 NDUFA9 NDUFAB1 NDUFB3 NDUFB8 NDUFS7 NDUFV2 PARP1 PCNA PIK3R2 POLE3 POLR2F PPIH PRPF19 PRPF6 PSMA2 PSMA5 PSMA6 PSMB5 PSMB7 PSMC1 PSMC2 PSMD6 RAB5B RBM8A RPL14 RPL17 RPL21 RPL26 RPL26L1 RPL27A RPL36A RPL37 RPS13 RPS15A RPS17 RPS19 RPS21 RPS24 RPS25 RPS27A RPS3 RPS4X RPS7 SF3A2 SF3B2 SF3B4 SNRNP40 SNRNP70 SNRPB SNRPC SNRPD1 SNRPE SRSF10 SRSF2 SRSF5 SRSF9 TRA2B UBA1 UBB UBE2C UBE2G2 UQCR10 UQCRFS1

Column: peerj-08-9161-s005.xlsx-Table_S4-Table_S4_Stage-specific_key_genes_the_key_genes_that_only_exists_in_one_stage
Genes (5): PSMC5 RPL11 RPL13 SDHA SDHB

Column: peerj-08-9161-s005.xlsx-Table_S4-Unnamed_3
Genes (38): AP1S1 ATP6V0E2 ATP6V1F BUB1B CCNB2 CDC25A CDC42 CDC5L CDC6 CDS1 COX5A COX6C COX8A COXFA4 CUL2 GNPAT H4C14 HNRNPC HSPA8 LSM2 MCM3 MCM4 NDUFA11 NDUFB4 NDUFS3 NDUFS5 NDUFS6 NDUFS8 POLR2K PSMD2 RAF1 RNF7 RPL7A RPS29 SF3B1 SMC1A UBE2M UBE2N

Column: peerj-08-9161-s004.xlsx-Table_S1-Table_S1_Key_genes_of_BRCA_the_genes_with_degree_5_in_the_gene_interaction_network_of_breast_cancer
Caption: in the breast cancer-related gene–gene interaction network (198 in total which are shown in **Table S1**)  Breast cancer related key genes and pathways.Table S1: Key genes of BRCA (the genes with degrees > 5 in the breast cancer-related gene-gene interaction network).Table S2: Pathways enriched in BRCA (the pathways with P-value <0.05 by the enrichment analysis in all breast cancer samples)  Click here for additional data file
Genes (198): ANAPC4 ANAPC5 AP1S1 ATP6V0C AURKA BUB1 BUB1B CASP3 CCNA2 CCNB1 CCNB2 CCNE2 CDC20 CDC23 CDC25A CDC25C CDC42 CDC5L CDC6 CDK1 CDS1 CETN2 CHMP4A COX5A COX6B1 COX6C CRNKL1 CTNNBL1 CUL2 DDX39B DDX42 DDX5 DHX38 E2F4 EIF4A3 EPN1 EPRS1 ERCC3 ERCC5 FBXO5 FEN1 FH GNAI3 GNPAT GRB2 GTF2H4 H2AC17 H4C14 H4C9 HGS HNRNPC HNRNPU HSPA8 LSM2 LSM3 LSM4 LSM7 MAD2L1 MAPK1 MCM2 MCM3 MCM4 MCM5 NCBP1 NDUFA2 NDUFA6 NDUFA7 NDUFA8 NDUFA9 NDUFAB1 NDUFB3 NDUFB4 NDUFB8 NDUFB9 NDUFS2 NDUFS6 NDUFS7 NDUFV2 NRAS PARP1 PCNA PIK3R2 POLD4 POLE POLE2 POLE3 POLR2F POLR2K PPIH PPIL1 PPP2CA PPP2CB PRPF19 PRPF4 PRPF6 PSMA2 PSMA5 PSMA6 PSMB2 PSMB3 PSMB5 PSMB7 PSMC1 PSMC2 PSMC4 PSMC5 PSMD12 PSMD14 PSMD4 PSMD6 PSMF1 PTTG1 RAB5B RAD21 RAD51 RAF1 RAP1B RBL1 RBM17 RBM25 RBM8A RFC2 RPL10 RPL10A RPL13 RPL14 RPL17 RPL21 RPL23A RPL26 RPL26L1 RPL27A RPL30 RPL31 RPL32 RPL34 RPL35A RPL36A RPL37 RPL38 RPL39 RPL5 RPS13 RPS15A RPS16 RPS17 RPS19 RPS21 RPS23 RPS24 RPS25 RPS27 RPS27A RPS28 RPS29 RPS3 RPS4X RPS7 RRM1 SDHA SDHB SF3A2 SF3A3 SF3B1 SF3B2 SF3B4 SMC1A SNRNP40 SNRNP70 SNRPA1 SNRPB SNRPC SNRPD1 SNRPE SRSF10 SRSF2 SRSF4 SRSF5 SRSF9 STX6 TFDP1 TRA2B UBA1 UBB UBE2C UBE2D2 UBE2D3 UBE2G2 UBE2K UBE2N UBE2Q1 UQCR10 UQCR11 UQCRC1 UQCRFS1 VAMP8 VPS4A YWHAB

Column: peerj-08-9161-s006.xlsx-Table_S7-Table_S7_Key_genes_shared_by_4_subtypes_the_intersection_of_key_genes_in_LumA_LumB_Her2_and_Basal-like
Caption: and different characteristics. There are 34 key genes shared by the four subtypes (see **Table S7**)  Key genes and enriched pathways related to the PAM50 subtypes of breast cancer.Table S7: Key genes shared by four subtypes.Table S8: Subtype-specific key genes.Table S9: Enriched pathways shared by four subtypes.Table S10: Subtype-specific enriched pathways  Click here for additional data file
Genes (34): ANAPC4 ANAPC5 CCNB1 DDX39B DHX38 ERCC3 ERCC5 FEN1 GRB2 GTF2H4 H2AC17 H4C9 NDUFA7 NDUFA8 NDUFB8 PARP1 PPIH PRPF19 PSMA2 PSMA5 PSMA6 PSMB5 PSMC1 RBM8A RPL14 RPL17 RPL21 RPL26L1 RPL36A RPS17 SF3B4 SNRPB SRSF10 UBE2C

Column: peerj-08-9161-s006.xlsx-Table_S8-Table_S8_Subtype-specific_key_genes_the_key_genes_that_only_exists_in_one_subtype
Genes (11): COX6B1 PRPF6 RPL10 RPL10A RPL13 RPL18A RPL23A RPL27A RPL31 RPL34 RPS13

Column: peerj-08-9161-s006.xlsx-Table_S8-Unnamed_1
Genes (17): CDH1 CDK7 CLTC COX6C EGFR FYN HNRNPA1 HSPA8 LSM3 LSM7 NRAS PAK2 PIK3R2 PRPF4 PSMD12 RBM17 SF3A2

Column: peerj-08-9161-s006.xlsx-Table_S8-Unnamed_3
Genes (17): ANAPC7 BUB3 CCND2 CCNH DBF4 DDB2 DDX5 LSM2 MAGOH PLK1 POLD4 PSMA1 RBL1 RPL19 RPL23 SF3A3 SKP2
